Source: Rummagene, which extracts columns of genes from supplementary tables. Genes are given as human symbols even where the study used another organism, and not in the table's order.

Genes (1846): GEMIN8, FCN1, STAG3, CHD8, SIRAL2, APBA1, CLEC2D, AGO4, RGS2, TSPAN15, LGALS9, FBXL5, SNRPN, UBE3B, APEH, PCK2, BUB1, CD40, VPS53, TNFSF12, HMOX1, GIMAP4, SHCBP1, TRMT11, JPT1, APOC1, ICAM3, C1QB, BMPR1A, UPP1, NINJ2, ZNF543, SRSF6, GPR34, PLD3, CABP4, LLGL1, POMGNT2, VWF, JOSD1, TREM2, GPBP1, CLEC3B, PCCA, H3-3B, PEAK3, CHML, ZKSCAN7, SULF2, STX12, DISP2, BACE2, LIPA, PIK3CG, ZNF768, HYAL2, ABI3, PLK3, ASCC1, SOX13, SMIM14, MAN1C1, B3GALNT1, ACAD10, CAMK2G, THEM6, NFS1, FCRLB, H2AX, NDUFA8, RRBP1, CPM, DDO, GATA3, SUOX, RRP1, TIGAR, ZNF618, FAM241B, ZNF395, MLLT3, NPAT, VRK2, ACACA, MT-ATP8, NFIL3, CD300E, B3GLCT, IL12RB1, DDIT4, MAPRE3, POMT1, KIFBP, LIMS2, APOE, CCM2, PDGFC, SLC25A32, TK1, PRKAB2, CXCR4, CIT, COLEC12, LMTK1, CENPN, QRSL1, TSKS, ZC4H2, DNAJB4, DLG5, NLRX1, ABL1, CSF3R, DYNLL2, MCOLN1, CD276, ACSS2, TMEM9, ADA2, PPP1R15B, VPS26B, HLA-DMB, PPP1CB, SOCS6, MVP, LPIN1, HNRNPDL, SNX24, MEGF8, YJEFN3, TACR2, ITGA1, PLXND1, EDEM2, GMEB1, EXD2, LAMA1, LINGO3, PIK3IP1, SLC33A2, EHHADH, ABCA3, HSH2D, BLNK, PNMA8B, ATAD2, NUCB1, PLA2G12A, GPAA1, UROS, IDH2, UNC5B, CHORDC1, PROCR, REC8, CGAS, CHEK1, GGH, SDC3, RFLNB, ETS2, ARID3B, IVD, F13A1, ZNF107, ZBTB42, SEPTIN8, CORO1A, ANGEL1, H1-10, BDH2, SASH1, PSTPIP1, CCDC171, UBE2D4, KIF2C, TCEAL3, PPP1R8, ACOT13, MT-CO3, SEMA4F, H2BC12, CXCL2, PSRC1, IRAK2, PECR, DCAF7, EXOC2, MVK, KIF20A, SSBP3, RABGAP1, SELENOP, TGS1, PKP2, FIG4, IQSEC1, KRT10, PIK3C2B, YPEL2, PDHX, GBP4, IL1B, ZNF486, ARMCX2, TES, APBB3, HNRNPH3, ATP8B2, HTT, PTPN7, TRPC6, IGF2BP2, NXPE3, POC1A, ERV3-1, XPOT, TNFSF13, OR2A7, PHTF2, SLC26A11, VANGL1, NEK6, NUDT19, BPIFB1, KANSL1L, SYTL4, ARHGAP25, MED28, ZCCHC24, GLDN, ORC6, TRPV2, SNIP1, SMCO4, NOMO1, SPTBN1, NOL7, TUSC1, ADTRP, AVL9, KLF2, HADHA, AKR1B1, CS, COX20, TPST2, TREM1, ZNF785, DENND2B, SCD, FNIP2, C1QA, BIVM, EMC10, SLC66A2, TRIM69, DDX28, SREK1, SLC37A1, PTPRO, SPIRE1, MATK, ANKDD1A, TCN2, PHC2, VAMP5, CHMP4C, PEX11G, KDM4A, GPR153, CADPS2, FRMD4A, PCLAF, TNIK, FAM89B, CYTIP, CCDC106, RSRC2, XK, GBF1, OGA, TNFRSF10D, URGCP, TM4SF19, CDIPT, TMCO4, RAD21, FBXO8, AP1S3, IGFBP2, RUNX2, PTPDC1, TBK1, CXCL9, SLPI, TMEM14A, DOCK2, EEIG2, NENF, IFI27, ARHGAP35, GNA13, LAT, PNRC1, CLIC4, RNF113A, BRWD3, MAP7, MAP1LC3C, PPT1, RBBP9, RNF227, FOLR2, APEX2, NCAPG2, CAMSAP3, HLA-DRA, GLO1, FABP3, ZFYVE21, GTF2H2, TRIM6, ZBTB7C, DDX59, CXCR2, METTL15, SPATA12, ASF1B, CDCA7L, GSTM4, MPST, SPIDR, JAG1, ZFP64, EXOC6B, MYNN, MTA3, CYBA, AMDHD2, FLOT2, GDE1, ZNF85, INCENP, YAE1, LY75-CD302, DHX34, ZNF75A, IMMP1L, MPZL2, DNAJB11, EIF2AK3, SCIMP, TMEM43, PFKFB2, MAPKAPK3, TCAF1, RAB27A, BCL10, TTC12, CARS1, KCNE3, BCAS4, RNF114, ALAS1, NFKB1, COQ2, OGFRL1, ACAT1, ERRFI1, SP140, DCSTAMP, SYNJ2, JADE1, IFIT2, HNRNPH2, CHID1, FANCC, CHDH, MYO1C, H3-7, TBCK, MRTFA, SATB1, FOCAD, TMEM185A, CEBPG, SHTN1, DDX21, PARP6, CENPK, RHOF, IDE, RAP2C, CTSC, SFMBT1, MYO7B, EARS2, CDCA3, CCDC17, ATP13A3, RIN3, MMD, NDUFS8, TMEM37, GRN, GRK4, MALT1, MR1, DIPK2A, CFD, NUSAP1, DERL2, PELI1, EIF3J, LY9, GPAT3, MAN2B2, CXADR, SLC48A1, CAPNS1, GLB1, PC, SRRM1, FCGR1A, MT-ND4, RDH13, GSKIP, CXCL11, POLA1, PGS1, PPP1R13B, ZKSCAN5, IDH1, UBD, FZD8, MS4A4A, ASPM, CD93, VEGFA, RYBP, FANCA, CD55, MXD4, LIMA1, PSMB5, PARP12, AGAP1, L3MBTL3, BCL11A, DDX54, SLC25A37, DEPP1, SYNJ2BP-COX16, TMEM79, DYRK1A, IER2, LIPC, STK17A, HMMR, KANSL1, CENPM, MSRA, MGAM, ITGB3, RABL2A, SPATS2, VPS8, MLF1, TAGAP, GSK3A, CXCL1, BOK, PLEKHH3, SPHK1, CEP55, SMAD6, ANLN, FANCI, ABHD4, ADGRG3, CREBL2, WDR59, CORO6, TMEM117, JMJD7, F5, GIMAP8, CNRIP1, R3HDM4, GIMAP6, ZMYM3, EPB41L1, HSD11B1, APOBEC3C, NEFH, ZNF821, CD81, E2F1, BRCC3, ULK2, LANCL1, HIC2, C4orf46, IMPDH1, TRPC4AP, SELL, KDM1A, LYNX1, MOSMO, ZNF182, LILRA2, KIF18B, TIMM17B, LUC7L3, MAN1B1, PTCRA, AGAP9, ODC1, BPNT1, ELOVL3, C2, FBF1, MPND, TBKBP1, ITM2B, ZNF718, PAQR5, CHP1, ASB13, FBXW7, ZFYVE27, HLCS, SLC9A8, PM20D2, PRAG1, PTPMT1, KCTD7, SEMA6B, NNT, DISP1, SLC35D4, APOL2, MLPH, FUZ, SERPINB6, ADORA3, ST7, FMC1, CDC5L, DHRSX, B3GALT6, SLC7A1, NR4A3, RNF24, TMTC4, CHD7, PEX1, PAOX, PPP4R3A, P2RY14, TST, BTN2A1, TIMP1, SINHCAF, ZBTB25, HVCN1, CCP110, JADE2, ANOS1, PPP1R26, PDK4, BPHL, RPS6KL1, ZWINT, LIMK1, SHMT1, SLC9A1, ADORA1, HPGDS, UACA, BUB1B, EGR3, SUCNR1, B3GALT4, PDK2, ACYP2, PARP1, PLA2G4A, SLC7A11, HLA-DOA, PPP2R2D, AFDN, PLCE1, PCGF6, RAD51B, ST6GALNAC4, SNRNP25, NLRP3, RNF145, AGPAT3, ZNF202, MT-ND3, TMED3, NECAP2, RAF1, NUB1, CDC20, ABCA2, NHLRC1, RGS9, ETNK1, B4GALT2, MCM5, ANK2, ESCO2, ITGB5, GALNT11, HNRNPA3, NUPR1, ENPP3, NCAPG, SLC38A2, HEXIM2, ELL, SH3BP1, OSM, BTK, CBR1, PIGA, AK3, LGALSL, DPY19L1, RAPGEF3, CREM, FNTB, TIMD4, PROS1, BIRC5, NDFIP2, PHACTR1, KALRN, POU2F2, OTUD1, ZHX3, POGLUT3, APEX1, KNL1, DCAF6, SPN, ADISSP, RPS6KA1, KMO, TYMS, HIGD1A, CCDC9, TLE5, ACSS1, SNTA1, RNASET2, ZFP36L2, BCAR1, ATF4, SLC31A1, MMP25, ADCK5, SETD7, PLAAT3, GNG5, CYB5R1, BBS4, RAB3D, HLA-DPA1, BTG1, RFX7, PRUNE2, NR4A2, SAMD8, TESK2, GMNN, NREP, ACAT2, MOB3C, SLC25A35, MAP4K2, MTAP, ADCY4, PLCXD1, ENPP4, PRXL2A, EPDR1, AMIGO1, RECK, HK1, RALA, PIGR, SLC35E4, PARP3, TROAP, TWSG1, STAC3, SUMF2, ENTPD5, KDM7A, TCEA3, CPT2, CC2D2A, CYB5A, PBXIP1, IQSEC3, RECQL4, QDPR, PARP9, MCOLN2, UBA3, ICMT, NCKAP1L, B4GAT1, MRNIP, DDIT3, SEL1L3, TK2, MYBL2, CDC42SE1, PARPBP, SORBS3, EFCAB11, PHLDA1, SEPTIN4, MAK16, PEX19, SERPING1, FPR2, CENPF, AMER1, FAM120C, XYLT1, KCNAB1, MYBPC3, FFAR4, PATL1, FBXO33, CHI3L1, CYB5D1, ATP10D, STK17B, RWDD2A, SLC6A12, IARS2, SIAE, HADH, GPR180, NR4A1, DNPEP, NAGLU, HINT2, POFUT3, ZBED8L, CDKN2A, EPAS1, CES1, WDR54, SLC2A9, TFPT, NMT1, LDLRAP1, RBP1, AWAT2, TIMP3, LZTS2, DST, LSP1, NET1, GNG12, NT5DC1, SLC19A3, RWDD2B, ALDH2, TFCP2L1, SIDT2, PGM5, CCRL2, CAD, HAL, KIF4A, PACS2, YBX3, SLC12A7, TMEM65, VMP1, PPP1R15A, ACOT4, FOXM1, SOCS3, FCGRT, RAB11FIP5, TRAPPC12, USP46, LRRC8C, IGSF8, USP40, CPLANE1, ACO1, SLC46A1, LRG1, PIGT, ECI2, CD1C, JARID2, OR2A1, WDTC1, SLC40A1, CSPP1, GRB10, FCGR3A, ISOC2, EPS15, SLC45A4, EGR1, CARD9, SUMF1, APOL1, IL17RB, SAMD4A, IGF1, BASP1, KRT79, MOSPD1, PRORP, JAGN1, ATP1B1, BTN3A1, ARRB1, DTNA, USP16, RRM1, ZNF550, AP2A1, CAPN1, ANKS1A, MARCHF1, SECTM1, FMR1, GIMAP1-GIMAP5, XBP1, TFDP2, FEN1, POLR1A, YARS1, FBXO6, PPIC, TPX2, ALDH1A1, TSPO, GAK, ZNF512B, C8B, FFAR2, PLEKHB1, HRH1, LRRC40, GCHFR, PNPLA3, GET4, EIF1, LRBA, TTC23, HOXB7, TLN2, XTBD1, MAP4K4, PHTF1, CCNF, RIPOR2, NRF1, LPCAT1, CLCC1, ZFP30, ANKZF1, UBA7, FOLR1, MSH2, AKIP1, CASD1, TAF3, CA2, LILRB5, PODXL, SMC2, ATP6V0E2, ZNF749, MXD1, CHST7, E2F2, MT-CYB, WDR48, PLTP, NEIL2, AMBRA1, PI3, PTX3, EPB41L2, GSTM3, CFP, AGRN, AP1S1, KAT5, TGM2, RFX2, PDSS2, MT-ND4L, WDFY4, HOXB6, MCM4, SPAG9, RAP2A, MAF, ITIH5, BTD, GPR161, IMMT, NDST1, ABCC4, TGIF1, SLC38A6, IFIT3, CYB5R4, DDX51, GPR107, ZNF263, TBC1D8B, ATIC, ZNG1E, TCEAL8, EDA, CLCN4, DCAF12, MOV10, SIK2, EREG, SLC19A1, SCARF1, CABIN1, EEF2K, LSAMP, DAPK1, MKI67, DGKD, SNX6, TOP2A, IKZF5, ZNF609, PTPN22, IWS1, SFPQ, TAPBPL, ZNF675, BLCAP, DGCR6L, CFAP97, ABCF3, IFITM1, THAP4, PDLIM2, PLEKHG3, CHSY1, ANXA3, CTSF, MDH1, ASRGL1, SIAH1, SIGLEC12, RECQL5, ARHGEF7, ZSWIM4, ZNF860, FMNL2, ZNF185, PIPOX, SLC25A20, DAG1, ACRBP, RSPO3, KIF16B, PIK3CD, PLBD1, PTBP2, WDR74, FCAR, SLC22A4, GTPBP8, IKBKE, LSM14A, ZNF207, TRPV4, PDCD1LG2, RRM2, TSKU, RTL5, SDC4, DTNB, TRIP6, IER3, MSR1, RHOBTB2, IDO1, HPS5, ZNF367, TP53I3, FAT3, CTSZ, TTYH2, GPX3, ANAPC7, MTMR11, JPH4, SLA, MAP2K3, RASSF8, TDRKH, PCYT1A, FAM234A, GTPBP3, METTL9, CYSLTR2, SYNC, SLC49A3, CD151, ZSCAN2, RGS3, HELB, GGTA1, WAC, COMT, PDK1, EFNB1, COX11, UNC13D, NUDT18, IL32, DOT1L, CARMIL1, ACE, PRKCB, ATG7, AAMDC, RGMB, UBALD2, CEP135, IRAK1, SEPTIN9, DMAC2, SLC3A2, MOCOS, MFNG, FAHD2A, SLC4A1AP, HMCES, CD37, LRRC20, IGSF10, CD4, LDHD, CROT, NUDT6, AP1B1, SLC44A1, TSPAN3, UNC13B, FAM111B, ATP2C1, RABEP2, TFRC, TANGO2, GIT1, CAMP, TRIM14, ARL8B, CD101, E2F6, INTS6L, EIF2AK4, AIG1, KIFC1, TXNRD2, BBS12, EPM2AIP1, TNFAIP3, PGD, NIPAL3, CYGB, CEP72, DTX4, MEN1, CAPRIN1, HDAC9, BAZ1A, WTAP, GPR155, EMD, OPRK1, TLR2, CABLES1, RGS18, LY75, ERBIN, ERLIN1, NCKAP5L, CCL18, SETD3, CCL22, CCL13, TTC28, ALG14, PYGL, GSN, PPFIBP2, PPT2, NHSL2, ZRANB2, DNASE2B, NFKB2, ESR1, ARMC6, MAP4K1, RNASE1, ZMYM1, VENTX, TRIB1, HFE, MYO7A, TTK, RRAS, BACE1, CEACAM1, INSIG2, LSM4, PLOD1, SACM1L, SLCO2B1, BTN2A2, ZNF280B, CORO1B, AKR1C3, SUFU, PTGS2, SCP2, AKAP17A, HLA-DMA, RAB34, SYTL1, MITD1, MUC4, CFLAR, SH2D4B, PIM3, ETS1, IL1R2, RSU1, CENPL, XPO1, TMEM154, NUDT16, CD163, CASC3, FKBP9, ACVR2A, ZNF470, IFI6, EIF3C, SLC7A8, TLR7, SGPP1, MKNK1, CENPP, PHC1, SIAH2, MT1G, DUSP28, PLEKHA7, FGFR1OP2, SAMM50, CCDC88C, TCEAL1, STK38L, VAMP2, MACO1, G6PD, ZNF211, TMEM131L, BBC3, FHIT, ZNF883, CAT, SPATS2L, TMEM63A, PPP2R3A, LFNG, ANKRD49, AMOTL1, NTRK3, SLC46A3, LTBP3, BTBD8, GNAQ, TBC1D23, CHD3, HLA-DRB1, DNAJC5B, MT-CO1, CENPE, ATN1, DGAT2, GAL3ST4, PRPF3, SDHA, CEP170B, NCAPH, ASNS, MT-CO2, PTPA, TNFSF14, GSTZ1, KLHL29, CNDP2, TBC1D10A, DTL, ACY1, ZNF260, DXO, PSME4, NAA20, TRAF3IP3, ACTR3B, CXCL8, KIF3B, ACLY, RMI2, ZNF358, SCRN3, GPD1, BBS9, KMT5B, GNA11, ITPRIP, PELI2, ADORA2A, SPATA2, MT-ND6, CYB5D2, ITPR2, LAMP3, VWA8, PJA1, ATP2A3, TNFRSF1B, ZC3H12A, USP33, BBS5, AKR1E2, ZNF333, NHSL3, PLEKHG2, TTC8, TRIP10, TBXAS1, PAFAH1B3, PLSCR1, FNDC10, ZNF215, FUS, RBP4, AKR1A1, KCTD15, ESF1, FYN, ECE1, NFKBID, ZNF428, PLCG1, RILPL2, TRUB1, DSTN, ICOS, ITPK1, CPED1, TSPAN1, VOPP1, TMEM106C, AKT1, GMPR, NFKBIA, DCAF5, DGLUCY, MAPK6, FUBP1, AP5S1, LARP1B, HLA-DQA1, PIGM, GLUL, MELTF, AKR1C2, TIRAP, MAFK, AACS, FMNL1, FOSB, TRIM13, ARHGEF5, YTHDC1, UBE2R2, TVP23A, ZNF30, SELENON, ZCCHC9, TJP2, SARS2, PRPF38A, DENND3, GPI, DNAAF4, TSPYL5, TTC7B, P2RY12, PABIR2, SH3PXD2A, PRR11, RAP1GDS1, MAP3K1, GAA, ELF5, GTF2I, ESYT1, SPATA18, DGKA, KLHL27, CKAP5, ACOT7, PRDX4, ETHE1, GREB1, DHCR24, CSGALNACT2, FAM133B, PSD4, POLB, ZC3H7B, NR6A1, MRPL17, CLEC4D, MDK, CD274, NIPSNAP1, PBLD, FCHO2, IQSEC2, VTN, TMEM121B, INF2, IL6R, PRPF39, SPINT1, CMKLR1, KDM6B, ANGPT2, ACSM5, FBP1, CDK1, ACADS, CEACAM3, DDX20, RMND5A, CDK5, KRAS, PKMYT1, MAP3K2, TBC1D4, NOP58, TDP1, CYP2U1, HNRNPD, CD99L2, ITGAL, TRIOBP, BBS2, PBX3, BORCS6, RHOU, MCCC1, SLC10A3, CAPS, LRRC23, ZDHHC8, CHRFAM7A, KCTD17, ACAP1, ABHD10, IQCE, SLC7A5, TCTN1, UPF3B, TMEM71, SLC4A8, HK3, UNG, TECPR1, TGIF2, DNAH17, PDZD7, ANGPT4, DTWD2, CARD19, CDCA5, FN3KRP, ACVRL1, ALKBH2, HACD3, MT-ND5, ZNF48, SULT1B1, LONRF1, PRIM1, MACC1, SACK1H, DDX39A, MAD2L1, SLC49A4, MMP12, SLC25A11, CTDSPL, RMDN3, PTK2, FARP1, CD300LB, MYOF, BBLN, SLC47A1, NHS, BLTP2, MT1F, FTL, FAM76B, ACSM3, ENG, MPC2, SOD1, DCAF11, ADAMTS7, MTMR1, KRT19, ELAC2, CLK1, ARHGEF18, LY86, CUEDC1, TAF7, POLR2I, ALDH7A1, SPTAN1, RABGGTA, HMOX2, PIP5K1C, PITHD1, VCAN, ICAM2, CKAP2, CPE, BCL6, GALNT12, HPS6, GPC4, CORO2A, RCOR3, TMTC1, MAP4, SNX21, H2AJ, CYB5R3, STS, ZNF792, SSPN, HLA-DPB1, B3GNT7, MINK1, APMAP, MVB12B, DNASE2, CLK4, PTPRM, SCGB3A1, CCL23, ARL5B, PTPRA, FGGY, CDKN2C, LDHB, GPBAR1, CIP2A, ZNF138, EPHX1, IMPACT, SCPEP1, SULT1A3, ME1, ATP5F1A, PKIA, ALDH1L2, MYO6, ZMYND10, MIEF2, USP13, ERCC2, ZNF12, PCNX4, ARSA, NIPA1, DDIAS, FGD5, ANO10, AP2A2, CLEC5A, ADAM19, SAMD13, FBXO10, FUCA1, CDC6, ADAMTS15, KLHL3, MT-ND1, CCNE1, ZNF765, NUDCD3, TPGS2, FOSL2, CD44, SETDB2, TPPP, MT-ND2, DUSP2, ELP6, FBXL17, MAN2B1, TEX14, CBFB, CHTOP, VPS41, SETD4, TUBG1, STX3, ZNF697, PSMD1, PNPO, LAMTOR2, PDE7A, C16orf54, ADGRE1, TMCO6, GLCE, CDT1, CEBPB, ELF3, STAU1, MMP15, CSRP1, MELK, SCIN, FLCN, TMEM245, SLC5A3, KRT8, FDFT1, SEC22C, C1QC, POLQ, PRNP, MCM2, PRKAG2, UBASH3B, MPHOSPH9, NBAS, TARBP1, UBE2L6, ATF3, SERPINA1, TMEM86A, ATF2, TCF19, LAMP2, MT-ATP6, TRIM32, TM6SF1, JRKL, HSD17B14, AURKA, GK, ANKRD12, SLAMF8, TPRG1, TRAF1, DSTYK, HAGH, DOCK5, STXBP4, NCR3LG1, AQP9, TSPYL2, ZNF790, PLEKHG4, DPYSL3, NDRG2, MLYCD, ENO2, CPT1B, PSAT1, MOSPD3, DDX39B, INAFM2, VGLL4, LSR, HEXA, SLC37A4, SRA1, WFS1, SH3KBP1, CHPF2, PLP2, PCSK9, GUSB, ZFP36, PPP1R12A, BSG, RIMOC1, CDC42BPB, CAVIN4, CD74, PTGFRN, NAA50, ALOX5, PCOLCE2, MARCKSL1, GALNT6, ZNF267, RBCK1, TAMALIN, PLCL2, NLRC4, TGFBR2, RXRA, TRMT13, HAPSTR1, ACER3, MTHFD1, OSBPL10, ADPRH, HCST, NSUN7, OSCAR, HAUS2, INPP4A, CCNA2, SAMSN1, PSEN2, SLC12A4, GEMIN5, ENPP5, ANGPTL1, MAT2A, STXBP1, CAPN11, FBXO41, PRKACB, DCP1B, SLC43A3, COG8, FGD2, H2AC19, SUPV3L1, ITSN1, SUSD1, INPP5A, GAS2L1, IL21R, DNAJC21, AKAP8, RTN1, PLPPR2, PCED1B, FN3K, TENT4A, SAMD9L, ZCCHC10, CPSF3, RNMT, IQGAP3, GCNT1, TRIB3, FKBPL, FOXO3B, MGAT3, KCNJ15, SLC15A4, RNF8, GALNS, SAP30BP, TMEM229B, ADCK2, CD59, CCDC50, G0S2, MBLAC2, RAD50, RBBP6, PLPP1, PGGHG, CYTH1, C12orf57, C1orf216, ZNF274, BANP, PRR12, CHRNA3, EIF4E3, HCAR3, COL18A1, AOC3, CEBPD, IGFBP4, ARAP3, ARRDC2, TLR8, RBM39, EEFSEC, KBTBD2, ZBTB46, BOLA1, PIM2, ALDH3A2, SLCO4C1, BCL2, NAA16, INPP5E, PEBP1, C4A, AXL, ALPK1, CDC14B, DHX32, PCYOX1, ABHD6, SCGB1A1, DUSP4, MCM3, PRMT9, RASSF4, SHISA4, BHLHE41, S100P, TRHDE, CHST12, TTC31, RFX3, GNGT2, ZNF589, IFITM2, MYO5A, VRK1, IGFBP7, PHF20L1, OVCH1, RBM25, HNRNPA2B1, GPR132, KIF1C, ACSF2, SP3, HLA-DQB2, MGAT5, PDE1B, MECR, KIF3C, MDM4, MARCO, PEX2, KLF3, ZNF467, BIRC7, PIAS4, IFRD1, SNX7, PCYT2, PRIMPOL, KMT2E, SLC38A12, CCDC6, MME, WWC2, RFC3, PPP2R5D, RNASEL, MCM6, CRYL1, UHRF1, EVA1B, ACP5, ABCB10, GTSE1, GOT2, ADRB2, HGH1, BIN1, TBC1D2B, TUBD1, PLA2G6, NDUFAF5, ELOB, STAG2, CCNB2, PLA2G15, CASP10, AIFM2, EMP1, KLHDC3, FN1, GIMAP1, LGALS3BP, YARS2, BAK1, FAABTP, NCEH1, COQ8A, DLEC1, GIPC1, NCAPD2, MAP3K14, GADD45B, DOCK1, RBFOX2, JHY, EPB41L4A, C1orf54, ALDH4A1, KAT2B, DPP9, TBC1D16, LACC1
Column: 41598_2021_87720_MOESM2_ESM.xlsx-Table_S2-Unnamed_4
Caption: to bulk-RNA sequencing. The demographic data of the study participants are summarized in Table **S1**  Supplementary Information 2

Genes (114): IL1R2, TAF7, SCGB3A1, PSAT1, MT-ND6, TCTN1, IDO1, APEH, MT-CO2, FCGRT, SLC1A2, SARS2, WNT5B, ADGRG3, PDLIM2, PM20D2, TMEM121B, TRIB3, MCOLN3, MT-ATP6, MFNG, PTPRE, CLEC10A, MATK, LRRC40, MTHFD2, ACAP1, CD163, PLOD1, CTSF, PTPN7, CHI3L1, LAMP3, PLEKHB1, POMGNT2, PLEKHG4, IKBIP, DNAL4, SLAMF7, GK, RIN3, SULF2, TAMALIN, TBC1D10A, RNF24, CD1C, DUSP4, MMP25, TRAF3IP3, MT-ND1, ZNF470, IMPDH1, MT-CYB, GPC4, EIF4E3, PSRC1, MT-ND2, MT-CO3, TVP23A, CLEC2D, GPBAR1, MT-ND4L, NABP1, RAD51B, SLC7A11, FAM185A, MT-ND5, NR4A3, CNRIP1, LY9, CREM, MSRA, DCAF12, TMEM154, YPEL2, FES, MT-ND4, MT-ATP8, ADAM19, G0S2, MMP12, CCR2, MT-CO1, GPR132, CCL22, SECTM1, ADRB2, GTPBP3, PDK2, CXCL8, TMEM37, NUP214, INSIG2, PRKCB, ERCC2, APMAP, STK17A, MREG, ARAP3, KDM7A, SLC7A5, ATP2A3, TIMP3, RAB34, CDKN2C, RFLNB, MT-ND3, ZNF512B, SETDB2, MMP7, NDRG2, ATF3, GPAT3, IL32
Column: 41598_2021_87720_MOESM2_ESM.xlsx-Table_S4-Unnamed_4; 41598_2021_87720_MOESM2_ESM.xlsx-Table_S10-Unnamed_4
Caption: to bulk-RNA sequencing. The demographic data of the study participants are summarized in Table **S1**  Supplementary Information 2

Genes (1809): PABPC1, SCRN3, SLC25A30, MAP1S, PLAA, ZBTB24, SERINC1, TXLNG, CSE1L, ANKRD42, ZNHIT6, CSDE1, ADNP, SLC7A7, CEP41, CHD9, OPN3, CLOCK, ZFHX3, BMI1, CHD8, HIPK1, KMT2C, FBXO31, TLN1, SUCO, PPP6R1, PRMT9, TRRAP, PDZD8, UBE3B, EIF4EBP2, HNRNPF, ZNFX1, SPEN, TRIM8, USP7, BDP1, ELP1, ZNF770, RB1, FKBP5, SOWAHC, SLC2A13, GPRIN3, KPNA4, ANAPC1, PRPF40A, IP6K1, HMG20A, PHAX, MAN1A1, TBL1XR1, FBXO45, RNMT, EXOC8, PHACTR2, PIK3R2, TIAM1, RBAK, DENND2D, ERGIC2, DCLRE1B, KIAA0319L, XPO5, MKRN1, RNF111, MAP2K1, FBXO30, MAN2B2, ZNF644, ZNF322, PIGO, KCTD12, EXTL3, CUL2, TGFBRAP1, POLR1A, ITCH, ZNF567, SPAG9, SNTB1, IPO5, ELP3, RBM15B, STOM, KARS1, EP300, CEBPA, OCRL, IGF2R, CYFIP2, TRMT1L, HTT, MYCBP2, MIA3, APOOL, CTNNA1, UHMK1, KIFBP, G2E3, SEL1L3, SEC22B, TMTC3, SCAF11, SYK, YLPM1, FGD5, SIPA1L3, PIK3CG, PCYOX1, TRIM33, FAM78A, VPS39, RPS6KA3, ZNF592, NAA15, NCOA7, WASHC5, ZCCHC2, ABAT, FNDC3A, TMEM106B, CRNKL1, RIN3, PSMD2, USP14, SHPRH, ZNF275, IFNLR1, PPP4R3A, ANKRD13A, ZNF141, URGCP, TAOK3, PTPN11, ZMYND11, SERTAD2, TLK1, SSH1, DNAJC14, RAB8A, PTPN23, ADNP2, AHCYL1, RICTOR, POM121, RBM12B, RELA, UBE3A, TAF2, ATP2A2, USP32, NEK1, TM7SF3, NRP1, EIF4G2, FRRS1, CIC, SETD5, CREBL2, CPEB4, TULP4, SETD1A, INTS9, GRSF1, NPAT, NF1, DIS3, ZBTB38, KIAA2013, ZNF623, HEATR5A, HNRNPUL1, MAP3K5, FAABTP, PDE12, RMDN3, EIF2AK2, RPTOR, VAT1, KAT7, GSK3B, TAX1BP1, VEZF1, GLE1, GATAD2B, ATF2, SMG5, DYNLL2, NSD1, CNNM3, VPS35L, HOOK3, TRIM35, TOPORS, LCOR, RREB1, SAP130, DAB2, SET, HOMER1, DDB1, G3BP2, PRKAR1A, CCDC97, RNF220, MATR3, NR3C1, CTCF, NCOA6, ATP13A1, PPIP5K2, WDR7, USP47, MIDEAS, MMGT1, SAMD8, UCHL5, NBAS, TMEM164, TRAPPC10, RABEP1, SSR1, TRAPPC11, ARHGAP17, MITF, GFM1, WDFY3, ELMO1, ERBIN, SIRPA, POLR3A, AP2B1, SHOC2, TRAPPC9, POLR2A, ZC3H18, PACS1, FUBP1, TBC1D5, MLEC, SPTLC1, ZBED4, ATP8A1, RASSF8, UBXN7, CPSF6, HACD2, CHD1, VCPIP1, BTBD7, FNIP1, CLIP1, RNF185, SLC35B4, UGGT1, METTL16, THUMPD1, ANKRD28, RBMXL1, RETREG2, NAT10, PLEKHO2, C2orf69, REL, HMGXB3, RANBP10, REV3L, NUP58, ACVR1B, DENND1B, BIRC6, MTR, CNOT7, PAG1, QKI, SH2B3, RBM12, CNOT6, VARS1, MIER1, PDE3B, DOCK1, HDAC5, BAZ1B, TENT4B, DPY19L4, TP53BP1, SERINC3, KAT6B, RTTN, ADAR, PPM1K, ZNF510, TIPARP, SORT1, ZBED1, STX17, ZKSCAN8, DNAJB12, GLYR1, MBTPS1, XPR1, PIP4K2A, GNAQ, KHSRP, PPP1R9B, STAM2, OPHN1, UEVLD, RPRD1B, RALGAPB, PPARA, CDC73, OTULIN, BRAP, MTAP, STXBP5, ATMIN, XPOT, USP10, KIAA0232, POLK, UPF1, MBTPS2, KLHL24, ZBTB41, POGK, ASXL2, RNF169, FAM120A, GORASP2, BTBD1, ZNF28, PHLPP2, FRS2, NDST1, ZNF765, TOR1AIP1, AP3B1, SP1, SLAIN2, NRDC, HLCS, IDE, POLR2M, ABCC4, CDK14, ABCC1, ABCD3, BAG6, CDIPT, ZDHHC20, AGPAT5, CNOT6L, AFF4, LMBR1, CYLD, FBXO28, CEP120, RERE, CERS6, VPS26B, KAT6A, TTLL5, SLX4IP, G6PD, RSBN1, ICE2, AGPAT3, FLI1, SLC26A2, PRKCI, KPNA3, MAP3K11, TCTN3, PCNX1, MIEF1, PPP6R3, BACH1, TPR, GNPTAB, DIAPH1, NBR1, ATP6V0A1, PROSER1, STAU1, WDR1, NIPBL, RSPRY1, NCF2, SDAD1, PALS1, MCMBP, WBP1L, ASCC3, PARG, AGGF1, FBXW2, FMR1, RPS6KA1, RLF, GARRE1, SOS2, TERF2, ACTR2, SMARCA5, PNPLA8, LPP, GRWD1, AARS1, ZNF597, XPO6, SERBP1, ZNF672, PDXDC1, LMAN1, RAB14, XRCC5, EXT2, KIF16B, PIK3C2A, WIPF2, WBP11, NUP155, WDR37, ZMPSTE24, ANP32E, MBTD1, FUBP3, NSUN7, CUL3, CLIC4, FAN1, TTC28, TRANK1, STK40, TOB2, CHUK, ADD3, ZNF646, TRPM7, SUZ12, SP3, SCAF4, MYO9B, SOCS7, USP25, CTNND1, CHD6, MAP3K2, UBR2, NOMO1, SEC24C, SNX13, MTMR4, MAP3K7, ALKBH8, APH1A, CUL5, CAD, CLIP2, UBR4, DIXDC1, PSD3, WDR43, XPO7, ABHD2, SEC23A, TSLIG3B, SLC35F5, BACE1, PIP4K2C, MYO9A, CEPT1, ROCK2, URB1, BMP2K, MFSD6, GTF3C2, DCAF1, SRP54, INTS8, USP11, CDK12, MED23, DDX1, VCP, MOB1A, RNF19A, MECP2, EMC1, RPRD2, KIF2A, NUP214, TNKS2, ACBD5, MYH9, TBC1D23, FAM193A, RASAL2, TTC17, VIRMA, DNAJC21, IVD, KIFAP3, ESCO1, DLAT, MED14, BRAF, SIPA1L2, AFG1L, HSF1, SPECC1L, SLC8A1, ARL5A, AGFG1, RGP1, ERAP1, CXCL16, BRWD3, RBM18, OSBPL9, HSD17B4, PPP1CB, ANKRD44, DHX9, AMBRA1, HIPK2, TGFB1, SRC, PLXDC2, TLR8, MBNL2, MAN2B1, FOXO3, CLCN5, SART3, AKAP13, LONP2, LNPEP, MAPK14, LRRC58, PLEKHA3, CCSER2, PPM1L, ARHGEF12, ERCC6, C6orf89, PEX26, AP4E1, EPC2, SKIC3, MORC3, SLC15A4, EIF4G1, KAT2B, UTP25, HEATR1, TASOR2, UBAP2, GIT2, POLR2B, GOLIM4, CCNJ, CAB39, CD2AP, TMED7, GOLGA3, RUNX1, ICE1, MBNL3, TBK1, ZXDB, HPS5, PPP2R5D, ZNF354C, NUP98, NRIP1, LRRK1, PRKD3, ZFYVE26, OGDH, CAPN1, SBNO1, TMEM127, HPS3, TLR4, LITAF, FAM8A1, ANOS1, DESI2, RALGAPA1, MAST2, IBTK, KPNA6, ZNF217, GTF3C1, ZNF319, PIGT, ZDHHC5, ATP7A, FNDC3B, RLIM, ZNF638, PTPN4, MGA, TBC1D22B, UBR5, FMNL3, THADA, SRPK1, SRPK2, ARAP1, PALB2, JMJD1C, SH3GLB1, TRIO, NPEPPS, DNAJC3, GLO1, FOXO4, VPS53, SUPT20H, DDX6, TANGO6, CTDSPL2, GDAP2, PPP2R1A, PLEKHM3, OSBPL1A, XPO1, SFMBT1, CREB3L2, IQGAP1, RAB8B, SLC39A6, ZNF12, LMBRD2, STX6, TBC1D13, CBLL1, TASOR, SLC25A24, IQSEC1, KMT2D, SIN3A, EIF5, TOP3A, KLHL6, TDRD7, ZBTB6, PTBP3, FLNA, DTWD2, ZNF569, RAD21, XPO4, ZC3HAV1, ZCCHC14, RNF41, MTMR1, MR1, ZFR, ABHD13, CEP104, RMND5A, FAM53B, PHF20, CAST, PHF2, TOGARAM1, SGPP1, RNPEP, SYNRG, MTDH, RPS6KB1, ENOX2, WDTC1, TNPO3, HERC3, NCEH1, POLA1, ATP5F1B, TBC1D9, ARNT, DCLRE1A, ITPRIPL2, MAP3K4, EMSY, TACC1, ARHGAP21, KANSL1, SRPRA, EIF3A, VPS54, SPIN1, SECISBP2L, ZNF699, ZW10, PHKB, REST, ACO2, TMED8, DIDO1, WDR48, CHMP7, PDGFC, PTPRA, GSPT1, TMCC1, POFUT1, TMEM192, ATG13, ARF3, UBTF, NOP9, PRR12, ALMS1, GAB1, BFAR, FOXK1, DDX24, TMEM131, CRKL, DOCK2, RAD50, TMEM33, KMT2E, DENND4A, SYNCRIP, ACTN1, FOXJ2, GOLGA5, STAT3, AP3M1, ZBTB4, TMPO, URB2, CCDC47, CAPRIN1, TUT7, CSNK2A2, CEP170, ZEB2, ZMYM4, ACVR2B, CLCN3, SCAMP2, MACF1, APPL1, BBS10, HNRNPUL2, GBF1, PHF8, NCOA4, DENND4C, SOCS6, NOTCH1, BAP1, TAF1, KPNA1, ZBTB7A, API5, RNF4, MIER3, CSNK2A1, TRAPPC8, ARIH1, SEC63, PPP3CB, ZER1, SRF, GPATCH2L, ARHGAP5, MTMR12, TLR1, RALBP1, NCOR2, NUP133, EPRS1, RPS6KC1, CSNK1G1, CCDC85C, LRP1, TNS3, LARP4B, ELOA, YTHDF3, POU2F1, NCOA2, SPG11, ARHGAP35, STK4, RALGAPA2, SLC39A9, PHF6, LASP1, COPG1, AFF1, DCTN1, PIP5K1A, DHX15, KIF13A, HDLBP, BICRAL, XRN2, APOL6, LTN1, HNRNPLL, SBF1, NUCLEOLIN, EXOC5, KANSL3, MRPL19, FTO, YME1L1, PLBD1, DLST, BLTP3A, NOP14, ZFAND5, GTF2A1, POLR1B, SLC30A5, ATOSA, PIK3R4, AASDHPPT, TMEM245, PANK3, ZNF260, PHF3, ALG11, APC, ELK4, HNRNPU, TAF5L, PI4KB, SOS1, YWHAG, ADIPOR1, GCC1, ATXN7L1, ELF4, CCPG1, SMAD2, EPS15, STT3B, UBIAD1, ATP10D, PLEKHM1, LRRC8D, CBL, GAPVD1, GMCL1, FCHO2, TTC3, HECTD4, SSH2, PSEN1, MED1, CCDC6, SLF2, KIF1C, KLF3, CANT1, PIK3CB, TP53, XIAP, INVS, BTRC, FASTKD5, NUDCD3, CNST, BICD2, PRKAR2A, USO1, QSER1, RC3H2, DDI2, WDR45B, BCL2L13, MTOR, TIMP2, RETREG3, ZBTB44, TGFBR2, ZNF836, CHD4, SON, DYNC1H1, SPTLC2, TTI1, KDM5A, CDK5RAP2, SLC25A40, UBR1, LATS2, SLC30A9, INTS4, ZNF616, VPS13B, CDYL, TRIM28, KDM3B, AFG3L2, RNF103, VPS41, ZC3H14, AHCYL2, PCNX3, PHC3, MTCL2, SRFBP1, DNAJC16, ARHGEF6, PLPBP, HNRNPM, DICER1, ARPP19, PTPN12, LUZP1, LRP10, ZZEF1, UBAP2L, GTF3C3, SLC35D1, PARP14, KIF5B, ZBED8L, GPATCH8, ZFAND3, FAM199X, NEK4, SETD1B, STIM1, TMED5, ARK2N, REEP3, SLK, SNRNP200, PDS5A, ATF6, NCDN, BCLAF1, KLHL20, NUP153, CCDC186, CUL1, DCUN1D1, ACAP2, MLLT1, DGCR2, FOCAD, NT5C2, ARID1A, FAM168B, KLF11, EXOC2, SAV1, MIOS, TBL1X, RAPGEF2, ARHGAP25, STRN, WDR33, KIF13B, ARHGEF2, C6orf120, ZNF721, CAMSAP1, DYM, SF3A1, BPNT2, ATG2B, EFR3A, NDUFS1, KDM4A, ZNF407, ZFYVE1, STK24, EPAS1, SMG1, SUPT6H, ZFAT, DOCK8, PUM1, SELENOI, PDPK1, TRAK2, NAA30, PAPOLA, PITPNM1, CEBPZ, PTPN22, TMX1, UBASH3B, EPB41, GRK3, KLHL8, MBLAC2, INSR, BNIP2, SPATA13, ASF1A, SUCLG2, SLC49A4, NCKAP1L, NR2C2, IL6ST, FEM1B, ABR, SENP1, PPME1, NFATC3, DOCK10, ETNK1, RCOR1, CARD6, PIK3R1, GPAM, OGA, SRSF1, FOXO1, ANKRD17, SIK2, C1GALT1, KIF3B, MARF1, APPBP2, LARP4, EIF4B, SETX, PRKDC, ZBTB21, CDK19, HLTF, RNF40, ZNF317, ZDHHC9, GTF3C4, MYD88, STYX, UBE4A, RBBP5, TRIQK, CLASP2, BLTP2, HECTD1, RIN2, TWSG1, TEX261, PIGN, INTS5, CLTC, R3HDM2, PHF13, PPP3R1, TEX2, CRYBG3, SIRPB2, SLC71A1, DHFR2, ITGB1, MTMR3, PHRF1, RPS6KA5, UBR3, SESN2, RNF20, HOMEZ, TPP2, SEPSECS, AREL1, BAG5, ABCB10, TRIP12, HUWE1, INTS7, CLIP4, CLEC16A, SEC16A, TLK2, SLC12A6, HS2ST1, DPYD, DCAF11, MRPS30, THRA, SMARCC2, TRIP11, HERC1, IARS2, GPBP1L1, ABCF3, TOMM70, CCNT1, TRUB1, EDEM3, FBXL17, SMCHD1, ECD, HIPK3, MTREX, BTBD9, R3HDM1, DNAJC5, CRYBG1, WNK1, PPP4R2, HCFC1, MIB1, DHX8, LATS1, NFYA, SPTY2D1, IMPACT, HNRNPK, ARFGEF1, DMXL2, TOP1, UBE4B, INTS6, TMED10, SETD7, SNX19, SDE2, CCDC91, TSC22D4, PPM1D, CPNE3, BPTF, MED13L, ARMH3, METTL14, TRIM14, NOLC1, NR1H2, SEL1L, TCF12, FBH1, FLII, PBRM1, FBRS, NCBP1, PI4KA, TM9SF4, TADA2B, UBXN2B, TENT5A, DLG1, AGO1, TMEM87B, RPN2, FMNL2, CPSF2, SPART, RAB6A, TMEM109, PSME4, LONRF3, ACACA, CAMK2D, SCAF8, PAQR3, WDR44, IREB2, VPS4B, SMG6, PRKCD, USP8, PAK2, PIGK, USP34, UGGT2, WDR47, WASL, KLHL9, IKZF1, RNF6, OSGIN2, USP24, MACO1, CLN5, PPM1A, MBNL1, WWC2, TMF1, RAPGEF6, ZBTB11, MAML2, ANKFY1, UBL3, ATXN1L, RRBP1, ARFGEF2, CASC3, ATM, LNPK, CREBRF, PAM, PIK3CA, ARID2, SMC3, KLHL28, CCDC22, TNRC6B, DHX37, PPTC7, LRBA, PICALM, LARP1, MBP, AGPS, TM9SF1, IPO9, RAVER1, ELMO2, WDFY4, HNRNPD, CDK17, EDEM1, EIF2AK4, JMY, ZSWIM6, ARMCX3, PTER, DPP9, ATE1, PRRC1, NXT2, RANBP9, AMFR, PAFAH1B1, PCMTD1, AEBP2, NBEAL1, CLPTM1, VPS8, LEO1, NKRF, VPS35, BCOR, TMOD3, HBP1, SHC1, CLASP1, CENPB, CLPX, GANAB, SNX33, RAF1, KPNB1, ANKIB1, FOXJ3, ERCC6L2, MGAT5, CAPZA1, COPA, ANKS1A, RRP1B, CASD1, UTP4, VPS37A, IPO13, PRRC2B, KIDINS220, SEC23IP, ZBTB34, CES2, COPB1, ZNF106, PDK3, RBL2, ABL1, SRP68, TTF2, PPFIA1, PPP2R5A, RBM41, DSC2, RTL6, TFAM, STARD7, ALKBH5, DNAJC13, MACC1, DYRK2, NIN, CAPN7, ZSCAN29, RNASEL, CERT1, WDR81, ST13, KLHL15, ANKRD13C, FAM120C, CCNK, RNF38, WDR3, MED13, PPP2CA, ERLIN2, ERC1, NUP93, SDHA, BLTP3B, LETM1, UTP20, AAK1, BCAS3, TJP2, SKAP2, KIAA1143, TMEM170B, CHAMP1, HGSNAT, ZNF268, PLCG2, RAB3GAP2, GNG12, COPB2, UBA6, DCTD, CHM, WAC, ITFG1, DBT, SMARCA2, RBL1, MAN1A2, GOLPH3L, PRPF19, FAM13B, ABCG2, PPP4R3B, OTUD4, DPY19L1, TMBIM6, CDC40, TOP2B, ADAT1, AQR, WAPL, BAZ2A, GCC2, DERL1, ZC3H7A, QTRT2, UBE2K, DIAPH2, CHP1, PAPOLG, LRRC41, H6PD, TCAF1, NUP205, EFCAB14, AIFM1, ATP11C, ASH1L, SLMAP, FBXL20, HS6ST1, LEMD3, CREBBP, NHSL1, CORO1C, E2F3, SYMPK, NOMO2, TMEM184C, AFTPH, UBE3C, SNX30, ZNF81, OSTM1, SLC23A2, NEK7, C2CD5, SLC35A4, CEP350, RANBP2, RNF123, PTEN, SH3PXD2A, ACOX1, MOB1B, GPD2, MEGF9, UBE2D4, MTMR10, ARCN1, DDX20, CKAP5, EP400, MED12, POM121C, DNAJC11, TBC1D9B, LYST, FAM91A1, UVRAG, USP19, AP1G1, MSL2, SRCAP, CCP110, FBXW11, FAM217B, SOCS5, CTTNBP2NL, IPO7, NFAT5, HK1, FOXN2, CILK1, RIF1, GIGYF2, MAP2K4, PEAK1, CRTC3, STAT5B, WWP1, WASF2, KIAA0586, PUM2, RASSF5, DPP8, LRPPRC, ZNF318, GALK2, PURA, MFAP3, CAMSAP2, UFL1, MANEA, AKT3, MTMR6, NFX1, CEP250, MIGA1, MAN2A1, LIN54, UTRN, NUDT21, ZNF518B, MYO5A, DARS2, SYNJ1, SMIM14, OXR1, NCSTN, BRCC3, BMPR2, SMC1A, MKRN2, ANKRD27, ESYT1, SUFU, SEC24B, GNB1, TNPO1, USP37, TNKS, PRR14L, NEK9, CNOT1, FAF2, OGFRL1, HIC2, PIK3C3, GTF2I, KHDRBS1, STAM, TSR1, ATP11B, PIP4K2B, HERC2, VPS18, XRN1, CLINT1, LCP1, ATXN1, RC3H1, LPIN2, ACVRL1, CEP68, CTSO, HACD3, P2RY1, PDIK1L, IQGAP2, SCYL2, CHPF2, USP1, WWP2, GTPBP1, CRCP, FBXO21, PTPRM, KDM1B, SBF2, DTX3L, ZHX1, TTC21B, TAPT1, TYW1, RAB22A, ZNF148, SLC25A36, YIPF6, SUPT16H, FHIP2A, SMARCC1, OTUD6B, HIRA, CREB1, MED24, G3BP1, CPEB3, SMCR8, WASHC4, STAG2, PTPRC, OSBP, IPO11, IPO8, TNRC18, USP9X, FXR2, FKTN, USF3, TUBGCP3, FOXN3, EFL1, NF2, RIC1, PDCD11, ZNF614, PCM1, RNF10, NOL6, PLOD1, SPAST, TAOK1, SENP6, TGS1, HELZ, MRTFA, DDOST, SMAD5, ARAP2, LPCAT2, ADIPOR2, ANKHD1, TRIM44, ZNF197, WASHC2C, FYTTD1, DCAF10, PURB, SF3B3, RNGTT, GEMIN4, SPRING1, INO80, DIP2B, AGTPBP1, ATRN, EGLN1, PPP1R15B, RNF216, ITGAL, ZNF146, CCNG1, AXIN1, SLC45A4, C5orf22, NSD3, USP22, ATP11A, FBXO11, MKLN1, TENT2, PDLIM5, UBQLN2, UBE2H, ACLY, YY1, ACBD3, HINT3, DHX36, ARHGEF18, RAB3GAP1, RRN3, MAPK1, ZYG11B, RB1CC1, PITRM1, SEC31A, MYO1F, OXSR1, PARP4, HNRNPR, PPP2R5E, PGGT1B, COX15, EXOC6B, MAML1, NUP188, GLG1, HNRNPA3, VKORC1L1, TATDN2, NT5DC1, MDN1, EIF4H, DDX60, ECPAS, SCAMP1, FBXL3, OPA1, GPR107, ATXN7L3B, DMXL1, ZNRF2, ALPK3, ZFP91, DAPK1, TLE4, ERMP1, USP4, ADO, C2CD3, RBM27, GCN1, ARHGAP31, NOM1, PIKFYVE, ACSL4, AKAP11, PLCL2, RAD23B, RFFL, STAG1, UBN1, GLUD1, WDR36, TM9SF2, TTC27, ATP6V0A2, ATF7IP, TCEA1, CDC5L, CERS2, NIPA2, CCNY, ATF7, SLC24A1, TCF20, EVI2B, GSR, ZNF189, SPOPL, RAB21, PARP1, TRIM26, BBX, DCTN4, AKT2, ZNF609, ZNF24, BLTP1, RO60, TNIK, LIG3, RNF11, UTP14A, OGFOD1, SNX18, WDR26, ITPR2, ACTR8, ELF1, LARS1, FBXO10, SYNJ2BP, SLC30A7, HSPA4, USP5, KCTD20, SCAF1, ZC3H7B, ORC3, BMS1, ARID1B, CAND1, TMEM131L, NNT, PCGF5, ZNF654, SCARB2, CTDSP2, BRD1, ZRANB1, INO80D, DOCK7, SLC9A6, ATG2A, MDFIC, PRRC2A, MTM1, MSN, TM9SF3, LANCL1, RHBDD1, STAU2, ANKRD40, TBC1D16, ADSS2, WIPF1, GEMIN5, VPS13D, SAMD9, RABGAP1, FBXL4, SLC30A6, PRKCH, KMT2A, PDS5B, CCSAP, TGOLN2, FYCO1, USP38, SMG7, ARB2A, ADAM10, RABL3, DOCK11, GLS, PTPN9, BAG4, TSPYL1, BROX, MAK16, NAB1, VPS13C, ASB7, PPP1R3D, EXOC4, CDKL5, ATAD1, CACUL1, SETD2, FAM168A, ERCC4, COG5, METTL13, PITPNB, PJA2, CDC27, GOSR1, ZNF687, ITPRID2, ACVR1, HBS1L, PRKACB, EHHADH, PRPF8, SLC39A10, PREPL, MSH2, MTPN, EPHX1, PSME3, EEA1, RAB5A, RAB11FIP1, TBCK, SP4, SACS, CNOT4, AHCTF1, FIP1L1, TANC2, FER, GNB4, DCAF7, SPIRE1, NUP50, SNRK, APLP2, NOC3L, UBQLN1, FRYL, CPLANE1, MFN2, RFWD3, CUL4B, AVL9, NCOA1, ATP2C1, CRIM1, TIGD5, HEATR6, RFX7
Column: 41598_2021_87720_MOESM2_ESM.xlsx-Table_S5-Unnamed_1
Caption: to bulk-RNA sequencing. The demographic data of the study participants are summarized in Table **S1**  Supplementary Information 2

Paper: PMC8050093 (part 1 of 3)
